Paper: PMC12885728
Source: Rummagene, which extracts columns of genes from supplementary tables. Genes are given as human symbols even where the study used another organism, and not in the table's order.

Column: medi-105-e47494.nxml-Table_5-Targets
Genes (35): ACADS, ALG3, ANAPC11, ATP1A2, BBC3, BCL3, CBX7, CCNB1, CCNE1, CDC25A, CENPL, CENPP, CHAF1B, DLGAP5, E2F2, E2F7, FGD4, GJB7, JPH1, KCNH1, KCNJ11, KPNA2, KRT19, MMP1, ORC1, PIGR, PLK1, PMAIP1, PSAT1, PTH1R, RRM2, SAMD10, SYNPO, WTIP, ZNF703

Column: medi-105-e47494-s001.xlsx-Table_S2-Table_S2_Univariate_Cox_regression_analysis_identified_1_291_DEGs_significantly_associated_with_overall_survival_in_breast_cancer
Genes (882): AASS, ABCA12, ACADS, ACKR2, ACOT7, ACRV1, ACSL1, ACSL5, ACSM2A, ACTG2, ACTL8, ADAM33, ADAMTS8, ADCY4, ADGRB2, ADGRF1, ADGRF4, ADGRL3, ADHFE1, ADIPOQ, ADRA2A, AFAP1L2, AGR2, AGR3, AIF1L, AIFM2, ALDH2, ALG3, ALOX15B, AMY2B, ANAPC11, ANKDD1A, ANKK1, ANKRD30A, ANKRD53, ANKRD65, ANLN, ANO4, ANO6, ANO9, ANTKMT, APBB1IP, APCDD1, APLP1, APOBR, APOD, APOO, AQP7, ARC, AREG, ARHGAP11A, ARHGAP40, ARHGEF40, ARID5A, ARMC3, ARNT2, ARRDC3, ARSI, ASIC3, ASPHD1, ASPSCR1, ATAD2, ATG9B, ATOH8, ATP13A5, ATP1A2, ATP1A3, ATP2C2, AUNIP, AURKA, AVPR2, B3GNT3, B3GNT4, B4GALNT2, B4GALNT4, BATF, BBC3, BCL3, BEND5, BGN, BRCA2, BRI3BP, BRICD5, BRSK2, BUB1, BUB1B, C14orf180, C16orf89, C1QTNF6, C1orf105, C1orf35, C1orf53, C2CD2, C4orf50, C5AR2, C8orf76, CACNA1D, CACNA2D1, CALHM4, CAMK2A, CAMK2N2, CAPN3, CASP14, CAVIN1, CBX2, CBX7, CCDC157, CCDC188, CCDC24, CCDC69, CCDC74A, CCDC78, CCDC8, CCDC83, CCDC9B, CCNA2, CCNB1, CCNB2, CCND2, CCNE1, CCNE2, CD22, CD24, CD248, CDC20, CDC25A, CDCA5, CDCA8, CDH20, CDHR2, CDK5R1, CDKN1C, CDO1, CDS1, CEACAM5, CEACAM6, CELSR1, CELSR3, CEMIP, CEND1, CENPE, CENPI, CENPL, CENPN, CENPO, CENPP, CEP131, CEP55, CEP85, CFAP141, CFAP276, CFAP99, CFB, CFD, CHAC1, CHAF1B, CHD9, CHEK1, CHI3L1, CHST6, CIDEA, CIDEC, CILP2, CIMAP1C, CIMIP1, CIMIP2B, CISH, CKAP2, CKAP2L, CKMT2, CLCNKB, CLDN5, CLDN7, CLDN9, CLEC11A, CLEC3B, CLPSL2, CLSPN, CLVS1, CNGA1, CNN1, COL17A1, CORO7, CPEB1, CRB2, CREG2, CRIP1, CRISP3, CRY2, CRYBG3, CSN3, CSRP1, CST1, CST2, CST4, CTPS1, CTXN1, CXCL13, CXCL14, CXCR3, CYB561, CYB561D2, CYBRD1, CYGB, CYP21A2, CYP4A11, CYP4F12, CYP4F22, CYP8B1, DBNDD1, DCAF12L2, DCAF13, DCTPP1, DDIAS, DEGS2, DEPDC1, DEPDC1B, DIAPH3, DIRAS3, DLG3, DLGAP5, DLK2, DLL3, DMBX1, DNA2, DNAAF3, DNAAF4, DNAAF8, DNAH8, DNAJC12, DOC2B, DOK7, DONSON, DOP1B, DPEP1, DPP3, DRAP1, DRD2, DRD4, DSCC1, DSN1, E2F2, E2F7, ECT2, EEF1AKMT4, EFNA5, EGR3, EHBP1, EHD2, EIF4E3, ELANE, EME2, EML5, EMX1, EPB41L4B, EPCAM, EPHA5, EPS8L1, ERCC6L, ERP27, ERVV-1, ERVV-2, ESRP1, ESYT3, EVL, F10, FADS3, FAM110D, FAM111B, FANCD2, FANCI, FBLN1, FBLN2, FBLN5, FBXO6, FCER1A, FDXR, FGD3, FGD4, FGF1, FGF19, FHAD1, FIBCD1, FKBP4, FLYWCH2, FMN2, FMOD, FOXD1, FOXJ1, FOXM1, FOXS1, FPR3, FSIP1, FSTL4, FUT7, GABRA3, GABRA4, GABRB1, GABRG3, GABRQ, GADD45G, GALNT16, GAS2L3, GATA3, GBP2, GBX2, GEN1, GFER, GIMAP1, GIMAP7, GINS1, GINS4, GJB7, GNAT1, GNG11, GNG7, GNG8, GP2, GPD1, GPIHBP1, GPR132, GPR149, GPRASP1, GPSM2, GRHL2, GRIA3, GRK1, GSDMC, GSN, GSTM2, GTSF1L, GYPC, H2AC11, H2AC20, HAGHL, HAND2, HASPIN, HCN2, HHATL, HHIPL2, HMGB3, HMMR, HPN, HPX, HS6ST3, HSD11B1, HSPA12B, HYAL3, IGFALS, IGFBP6, IGFLR1, IL11RA, IL12B, IL17B, IL18, IL20, IQANK1, IRF7, ITGA10, ITIH3, IVL, IYD, JCHAIN, JPH1, JUN, KANK3, KANK4, KAT2B, KCNE1, KCNE4, KCNG2, KCNH1, KCNH2, KCNH5, KCNH6, KCNIP2, KCNJ11, KCNK15, KCNK3, KCNK9, KCNMB1, KCNMB2, KCTD5, KIAA0319, KIF11, KIF12, KIF14, KIF18A, KIF23, KIF2C, KIF4A, KLF10, KLF11, KLF15, KLF17, KLF2, KLHDC9, KLK4, KLRG2, KMO, KNL1, KNSTRN, KPNA2, KRT14, KRT17, KRT19, KRT3, KRT40, KRT5, KRTCAP3, LALBA, LAMB3, LAMP5, LAMTOR2, LANCL3, LARP6, LCN10, LCN12, LCN6, LEF1, LHX1, LHX2, LIMD2, LIMS2, LIPE, LMNTD2, LMOD1, LOC102723475, LONRF3, LOXL1, LPA, LRG1, LRP8, LRRC14B, LRRC2, LRRC45, LRRC4B, LRRC56, LRRC59, LRRC61, LRRC8E, LRTM2, LSMEM2, LTB, LTBP4, LTF, LY6D, LYNX1, LYZL2, MAD2L1, MAFA, MAFF, MAGEA4, MAL2, MANEAL, MAOB, MAP2, MAP2K6, MASP1, MBLAC1, MCM10, MCM2, MCM4, MCRIP2, ME1, ME3, MEOX1, METTL26, MFAP4, MGST1, MICALL2, MINAR1, MIOX, MIS18A, MISP, MLIP, MLLT11, MMP1, MMP28, MORN3, MRGPRF, MROH6, MRPL13, MRPL55, MRPS34, MT1M, MTBP, MTFR2, MTHFD2, MUC3A, MUC4, MUC6, MYH1, MYH3, MYL9, MYO1G, MYRFL, MZT2A, MZT2B, N4BP2L1, NAALADL1, NACAD, NALF2, NAT1, NAT14, NAT16, NAXE, NCAPG, NCAPG2, NCAPH, NDN, NDRG2, NDST4, NDUFAF6, NEDD9, NEIL3, NEK10, NFIL3, NFKBIE, NGB, NIBAN1, NIPAL1, NKAIN2, NKD2, NLGN1, NME3, NMNAT2, NMRAL1, NNAT, NOS1, NOTUM, NPAS1, NPR3, NPY1R, NRIP2, NSG2, NTNG2, NTSR1, NUBP2, NUDT16L1, NUF2, NXPH4, ODAM, OIP5, OLAH, ONECUT2, OR10AC1, OR52N4, ORC1, ORC6, OVOL1, OVOL2, OXLD1, P2RX6, P2RY6, PALM, PAPOLB, PARPBP, PASK, PAX6, PAX7, PCDH9, PCDHGA2, PCDHGA4, PCDHGB3, PCDHGB5, PCP2, PCSK1, PCSK4, PCYOX1, PDCD1, PDLIM1, PDLIM4, PDZRN3, PEBP4, PER1, PER2, PGM1, PGR, PHKG2, PHLDB3, PHYHD1, PIERCE1, PIGQ, PIGR, PIMREG, PIRT, PKIB, PLAC9, PLAT, PLEKHA4, PLIN1, PLIN4, PLIN5, PLK1, PLPP7, PLPPR3, PLSCR4, PMAIP1, PNPLA2, POF1B, POLD4, POLQ, POLR1G, PPARG, PPFIA3, PPM1E, PPM1J, PPM1L, PPP1R14A, PPP1R15A, PPP1R35, PPP1R3G, PPP2R1B, PPP2R2B, PPP2R2C, PRAC2, PRAME, PRCD, PRDM11, PRDM12, PRDM16, PRLH, PROC, PRR11, PRR15, PRR33, PRR36, PRRG1, PRSS27, PRX, PSAT1, PSCA, PSD2, PSENEN, PSME2, PTCHD4, PTGDS, PTGER3, PTH1R, PTN, PYCARD, PYDC1, PYROXD2, PYY, QPRT, RAB19, RAB26, RAB6B, RABAC1, RABEP2, RABIF, RACGAP1, RAD51, RAD51AP1, RAD54B, RAD54L, RAI2, RAMP2, RARRES2, RASL10A, RASL12, RAX2, RBP4, RBPMS, RBPMS2, RCC1, RCOR2, RCVRN, RDH5, RELN, REM2, REV3L, RGCC, RGS9BP, RHBDL1, RIMBP3, RNF39, ROCK2, ROGDI, RORB, RP1L1, RRAD, RRM2, RSPH1, RTBDN, RTN1, RUMY3, RUMY4, RXFP1, SAA1, SACK1A, SACK1D, SAMD1, SAMD10, SAV1, SBK1, SBSPON, SCAND3, SCEL, SCG3, SCO2, SCRT1, SDF2L1, SDSL, SELL, SEMA3G, SEPTIN12, SERPINA9, SERPINF1, SERPINF2, SERPING1, SEZ6L2, SGCE, SGO1, SGO2, SH2D7, SH3BP1, SHCBP1, SHISAL2A, SIAH2, SIGIRR, SIM2, SKA1, SKA3, SLC16A11, SLC16A6, SLC18A1, SLC23A1, SLC27A2, SLC2A1, SLC35A2, SLC37A1, SLC44A4, SLC45A2, SLC5A2, SLC67A1, SLC6A2, SLC6A4, SLC6A9, SLC7A10, SLC7A11, SLC7A14, SLC7A4, SLC7A5, SLITRK3, SLITRK5, SMC1B, SMC4, SMIM1, SMIM29, SMIM32, SMIM43, SMR3B, SMYD3, SNCB, SNTN, SOD3, SORBS1, SOX12, SOX17, SPAG1, SPAG5, SPARCL1, SPDYC, SPEF1, SPINT1, SPPL2C, SQLE, SRD5A2, SRL, SRPK3, STAT5A, STEAP2, STIL, STMND1, STX11, STXBP1, STXBP2, STXBP5L, SUSD3, SYN1, SYNPO, SYSRN, SYT5, TAGLN, TAMALIN, TBC1D31, TCF24, TCF7L2, TCN1, TEDC1, TEKT5, TEX19, TEX22, TFF1, TFPI2, TGFA, TGFB1I1, TH, THOC6, THSD7B, TICRR, TIMELESS, TIMM17A, TINCR, TJP3, TKTL1, TLN2, TM4SF4, TMEM121, TMEM151A, TMEM160, TMEM238, TMIGD3, TNFRSF18, TNFRSF4, TNN, TNNT3, TNS2, TP53AIP1, TP63, TPD52, TPM2, TPRN, TRABD, TRABD2B, TRARG1, TRIM11, TRIP13, TRPM2, TSLP, TSPAN7, TSTD1, TTC16, TTC28, TTK, TUBA1C, TUBA3D, TUBA3E, TWIST2, TYMP, UBE2T, UGP2, ULBP1, ULBP2, ULBP3, UNC13A, UNC5B, URAD, VAV3, VGF, VIM, VWA5B2, WDR24, WDR38, WDR86, WDR90, WLS, WNT11, WTIP, XG, XKR7, XRCC2, YPEL4, ZBTB12, ZDHHC15, ZFP69B, ZMYND10, ZNF106, ZNF205, ZNF334, ZNF367, ZNF428, ZNF467, ZNF552, ZNF703, ZNF724, ZNHIT2, ZP2, ZWILCH, ZYG11A
